Paper: PMC7068695
Source: Rummagene, which extracts columns of genes from supplementary tables. Genes are given as human symbols even where the study used another organism, and not in the table's order.

Column: Supplementary_Data2.xls-cancer_vs_inflammation_up-Unnamed_18
Caption: (767/26,109) mRNAs (426 upregulated and 341 downregulated) were significantly DE between the two groups (**Tables SII**)  Supporting Data
Genes (147): ADAM28, ADAM9, ADAMDEC1, ADO, AFAP1, ARHGAP19, ARMCX4, ASB3, AVL9, BDNF, BHLHE40, BUD13, CADM1, CCDC150, CCDC25, CD58, CDC42EP3, CDKN2B, CERKL, CFAP58, CHRNA4, CLEC12A, CRPPA, CSNK1A1, CYP11A1, CYP19A1, CYP3A5, CYP7B1, DDN, DHRS13, DLGAP1, DSCAM, ECI2, EFNA1, ELL2, ERC2, ESRP2, FANCL, FBP2, FHL2, FMC1-LUC7L2, GALM, GNGT1, GOLGA7B, GPR75-ASB3, GPRC5D, GZMB, GZMH, HEBP1, HELLS, HKDC1, HMMR, HSPBP1, IGFBP7, IRF6, ISL1, ITGA4, ITPR1, ITPR2, JAKMIP1, KCNC4, KDM4A, KIAA0825, KIAA1217, KIF2B, KLRC4-KLRK1, KLRD1, KLRK1, KRT7, LDLRAD3, LIMS1, LUC7L2, LY6E, MAD2L1, MCMDC2, MKLN1, MYO3B, NALCN, NEGR1, NINJ2, NUP107, PAG1, PCSK1, PDE4B, PDE4D, PKP4, PPM1H, PRDM15, PRDM6, PRH1, PRH2, PRKAG1, PRKD1, PRR4, PTPRN2, PUM1, RAB27B, RAB4A, RASSF10, RBM12B, RCC1, RHOXF1, RHOXF2, RHOXF2B, RIMBP2, RMP64, RUNX2, SLC26A9, SLC3A2, SLC47A1, SLC8A1, SLIT1, SMAD1, SMUG1, SORD, SSPN, SVIL, TAS2R13, TAS2R14, TAS2R19, TAS2R20, TAS2R30, TAS2R31, TAS2R43, TAS2R46, TAS2R50, TBC1D8, TEDC2, TFPI2, THRB, TRHDE, TRNAU1AP, TSNAX, TTC39C, TUB, UGT2B11, ULK4, VRK2, WWOX, XAF1, ZBTB37, ZMYND8, ZNF224, ZNF230, ZNF341, ZNF480, ZNF610

Column: Supplementary_Data2.xls-cancer_vs_inflammation_down-Unnamed_18
Caption: (767/26,109) mRNAs (426 upregulated and 341 downregulated) were significantly DE between the two groups (**Tables SII**)  Supporting Data
Genes (161): ACTN1, ADAMTS9, AGBL1, AKR1C2, APOBEC3G, AQP2, AQP4, AQP5, ARHGEF35, ARHGEF5, ASB13, ATP13A3, BAIAP2, BANP, BCL7A, BDNF, BLK, BLMH, BLNK, CACNA1G, CAMK1, CASTOR2, CBFA2T3, CDH3, CDK14, CDK8, CDKL1, CFAP44, CHRM3, CHST9, CNR2, COLEC12, CYFIP2, CYP51A1, DAGLA, DENND6B, DES, DEXI, DGAT2, DNAH3, EIF4B, EML4, FBLN2, FCRL3, FGF13, FRMD6, GAD1, GAS6, GNB5, GPT, GRAPL, GREM1, GRIA4, GSTM1, H3-7, HMGA2, IL6, ITGB2, ITPKB, KCNQ5, KCTD1, KIAA1549L, KIF2C, KLC2, KLHL1, LCT, LIMD2, LINGO1, LIPA, LMOD1, LMTK1, LRRD1, LY86, MAGI2, MAPKBP1, MCHR2, MSRB3, MTCL1, MTMR3, MTNAP1, MTO1, MUC21, MYH1, MYH2, MYH4, MYH8, MYO5C, NCKAP5, NDUFB6, NDUFS7, NECTIN3, NEURL1, NPIPB15, NPIPB3, NPPA, NR1H2, NR2F2, NR4A1, NTM, OGG1, OLFML1, OR2A1, OR2A42, PARG, PARP11, PAX5, PDXDC1, PGM5, PHF20, PI4K2B, PLD2, POU2F2, POU5F1, PPP1R14B, PPP1R16A, PTGER3, PTPRB, PTPRM, RAI1, RASAL2, RASGRF2, RNF144A, RNF43, RORA, SASH3, SCN8A, SEMA3B, SH3PXD2A, SIDT2, SKOR1, SLC15A4, SLC6A13, SORL1, SPOCD1, SRRM3, ST18, STEAP1B, STXBP5, SUPT4H1, SYT1, SYT15, SYT9, TAGLN, TCL1A, TIAM2, TIPARP, TMLHE, TOPORS, TOX, TRIM7, TTC28, TXLNB, UBTF, UPK3B, UTY, VAV3, WDFY4, ZBTB37, ZBTB46, ZFY, ZNF350

Column: Supplementary_Data3.xls-cancer_vs_inflammation_up-Unnamed_8
Caption: upregulated and 341 downregulated were significantly DE between the two groups (Tables SII and **SIII**)  Supporting Data
Genes (382): ABCA9, ABCC4, ABCC5, ACAD10, ACSBG1, ADAM2, ADAM22, ADAM23, ADAP2, ADGRF4, ADGRG6, ALDH1L2, ALOX15B, AMACR, AMOTL1, ANGPT2, ANKRD22, ANLN, ANXA4, APOBEC3B, APOBEC3H, APOC2, APOL4, ARL14, ARSJ, ASCL4, ATP2C1, AUNIP, B3GAT2, B4GALNT2, BBOX1, BPIFC, BRCA1, BST2, BTG3, C14orf132, C16orf82, C1QB, C1orf21, C3AR1, C4orf33, CAB39L, CACNA2D1, CADPS2, CALHM4, CATSPERB, CCL2, CCL4, CCNC, CCR8, CD109, CD8A, CDON, CENPF, CENPU, CEP128, CERS6, CFC1B, CHDH, CHRNA7, CHRNB4, CLASP1, CLDN1, CMPK2, COA1, COL17A1, COL4A5, COX6B2, CPAMD8, CPOX, CROT, CRYZ, CSE1L, CST1, CST4, CST7, CTNND1, CXADR, CXCL10, CXCL2, CXCL3, CXCL6, CXCR6, CYP3A43, DAPL1, DCAF6, DCC, DDX60, DENND1B, DEPDC1, DLX5, DMBT1, DSG2, DSP, DST, DUSP10, DYNC1I1, E2F5, ECT2, EDN1, EFCAB3, EGFL6, EGFR, EHBP1, EIF2AK2, ENPP6, EOMES, EPSTI1, ERAP1, ERI2, ERLEC1, ESRRB, ESRRG, ETV1, EXOC6B, F5, FANCB, FAS, FAT1, FAT3, FHOD3, FJX1, FMO4, FNBP1L, FOXQ1, FPGT, FRAS1, FRK, FRRS1, FXYD7, GABRE, GAD1, GADD45A, GAL, GALNT18, GATA6, GATM, GBP3, GDPD1, GHR, GINS1, GJB5, GLI2, GPBP1, GPR141, GPR32, GPSM2, GRHL2, GRIN2A, GTF3C3, GYG1, GZMA, GZMH, GZMK, H1-5, HELLS, HERC5, HERC6, HFE, HMCN1, HPSE, HSPA4L, IDH1, IFI27, IFI44, IFI44L, IFI6, IFIH1, IFIT1, IFNG, IGF2BP3, IL12A, IL13RA2, IL15, IL22RA2, IL23A, INPP1, INSM1, IRX3, ITGAE, ITGAV, ITGB8, ITSN1, JAKMIP1, KCNJ2, KCTD3, KDF1, KEL, KIF13A, KIF14, KIF23, KLRC3, KLRK1, KREMEN2, KRT15, KRT5, KRT76, KRTAP4-6, LAG3, LAMA3, LAMB3, LANCL3, LCE1B, LGR5, LHCGR, LHFPL1, LIFR, LRRCC1, LRRN1, LTBP1, MAP1LC3A, MARK1, MCCC2, MECOM, MGARP, MINDY3, MMP28, MOB4, MOCOS, MOXD1, MPPED2, MPZL1, MUC13, MX1, MYB, MYO1B, MYO7A, NAALADL2, NAP1L2, NAT1, NEDD1, NEK2, NETO2, NFE2L3, NHSL1, NHSL3, NKG7, NLRP2, NOX1, NOX4, NOX5, NPL, NPPC, NRG1, NT5DC1, NTF3, NTRK2, NUAK1, NUDT10, OAS1, OAS2, OR10K2, OR4K17, OR56A1, OSBPL1A, PABPC4L, PAPSS2, PARD3B, PARP9, PARPBP, PCDH10, PDE9A, PGAP1, PGLYRP3, PICALM, PIPOX, PKP1, PLA2G2A, PLA2R1, PLCXD2, PLD5, PLEK2, PLEKHG7, PLK4, PMAIP1, POSTN, POU2AF3, PPP2R2B, PPP2R2C, PPP4R4, PROZ, PRRG4, PRSS55, PSAT1, PTPN14, RAB27B, RAB28, RAI14, RANBP17, RAPGEF5, RBBP8, RCN2, RDM1, RIMBP2, RIMS1, RNASE2, RNF148, ROBO1, RSAD2, RUFY4, SACK1B, SAMD9, SCD5, SCN5A, SCN7A, SCNN1G, SDS, SEC61A2, SEPTIN10, SGK1, SHISA8, SIPA1L2, SKIDA1, SLC24A4, SLC37A3, SLC9A3, SNAP25, SNCA, SORBS2, SORD, SPESP1, SPIRE1, SPRY2, SRGAP3, SRSF12, SSTR2, SSX2IP, ST7L, STAP2, STAR, STAT1, STEAP4, STIL, STON1-GTF2A1L, SYNPO2, TBC1D32, TBCE, TBX3, TC2N, TCERG1L, TDRP, TF, TFAP2A, TICRR, TKTL1, TMED2, TMEM44, TMEM67, TMPRSS13, TMTC3, TNFRSF11B, TNFSF10, TNFSF18, TNIP3, TOM1L1, TP63, TPM1, TPX2, TRAPPC6B, TTC8, TVP23B, TWF1, TWSG1, UBQLN3, UEVLD, UNC93A, USP18, VANGL2, VLDLR, VMO1, VRK2, VSTM2L, WDR47, XAF1, XG, ZNF385B, ZNF432, ZNF479, ZNF562, ZNF683, ZNF705D, ZNF705G

Column: Supplementary_Data3.xls-cancer_vs_inflammation_down-Unnamed_8
Caption: upregulated and 341 downregulated were significantly DE between the two groups (Tables SII and **SIII**)  Supporting Data
Genes (297): ABCB4, ABI3BP, ADAMTSL1, ADD2, ADIRF, ADRA2A, AFF2, AFF3, AIPL1, AKR1C1, ALPL, AMHR2, AMTN, ANGPTL1, ANK2, ANXA9, AOC2, AREG, ARHGEF18, ARL17A, ARPP21, ASTN1, ATP12A, ATP2A3, ATP6V1G2, ATRN, BACH2, BANK1, BCAS4, BLK, BTN1A1, C10orf53, C1QTNF2, C1orf115, C1orf116, C5AR2, C6orf132, C6orf15, CAPNS2, CBLN1, CCDC178, CCDC68, CCL17, CCL19, CCL21, CD19, CD1C, CD22, CD248, CD37, CD40LG, CD52, CD72, CD79A, CD79B, CDA, CDC45, CDK5R1, CDX1, CEACAM16, CEACAM7, CETP, CFAP20DC, CGB2, CGB7, CGB8, CLEC17A, CLEC4C, CLIC3, CNGA3, CNR2, CNRIP1, CPNE5, CR1, CR1L, CR2, CRABP2, CTSG, CXCL12, CYP2A7, DAZ4, DCHS1, DCTN3, DES, DGKD, DIO1, DLG4, DMKN, DOK3, DPYSL4, DSG4, DTX1, EBF1, ECM1, EDN3, EGR3, ELMO3, EPS8L1, FAM167A, FAM227A, FCER2, FCMR, FCRL1, FCRL2, FCRLA, FDCSP, FGF18, FGF19, FGF9, FHIP1B, FOLR2, FOSB, FOXR1, FOXS1, FST, GALR2, GAPT, GDF10, GHDC, GJB6, GLI1, GNG7, GPA33, GPN3, GPR15LG, GPRC5A, GPRIN2, GRM5, HMHB1, HSPB8, HTR2A, HVCN1, IGFL3, IL16, IL1RN, IQCN, IRF8, ITGA7, ITGAD, KCNH6, KCNH8, KCNJ12, KCNK10, KHDC1L, KHDRBS2, KIAA0319, KIRREL3, KLF2, KLHL14, KLHL34, KRT6B, KRT6C, LCE3E, LEP, LGALS4, LGALS7B, LILRA5, LIMS2, LYL1, MAGEA2, MAL, MANSC4, MAP3K3, MARCO, MC1R, MEF2C, MEF2D, MEOX2, METTL27, MME, MS4A1, MSI1, MSMP, MUC2, MYH11, MYOZ1, NCCRP1, NCR3, NDP, NDRG2, NEXN, NIBAN2, NIBAN3, NKX2-5, NOG, NPPA, NR0B1, NR1D1, NR2F1, NR2F2, NRGN, NRP1, NXF2B, NYAP1, OR2G2, OSBPL10, OSBPL6, P2RX5, PAGE5, PAX5, PCOLCE, PFKFB2, PHACTR1, PHACTR3, PI15, PI3, PLD4, PLEKHD1, PNMA3, PPIAL4D, PPP1R12C, PPP1R3G, PRAC1, PRAP1, PRDM8, PRELP, PRSS1, PRSS3, PSAPL1, PSG4, PTCH1, PTPRD, PXK, RALGPS2, RASGRP2, RBM38, RBP1, RBP5, RGS13, RGS6, RHCG, RIPOR2, RNASE7, RPS4Y2, RSPO1, RUBCNL, S100A12, S100A7, S100A8, S100A9, S1PR3, S1PR4, SBSN, SCEL, SCT, SEMA7A, SERPINB2, SERPINE2, SETBP1, SH3GL2, SIGLEC6, SLC25A45, SLC26A7, SLC4A8, SNX22, SPARCL1, SPATA32, SPINK1, SPRR1A, SPRR2A, SPRR2B, SPRR2D, SPRR2E, SPRR2F, SPRR3, STUM, STXBP1, SULT1B1, SULT2B1, SUOX, SYNJ1, TAC4, TBX15, TCEAL7, TCF7, TERB1, TIMD4, TMEM132D, TNFRSF10D, TNFRSF13C, TNNT1, TNR, TP53TG5, TPM4, TREML2, TRIM6, TTC9, UNC13A, VAV3, VCX3A, VCX3B, VPREB3, WDFY4, WNT16, WNT9A, ZFP57, ZIC4

Column: Supplementary_Data8.xls-cancer_vs_inflammation-Unnamed_14
Caption: DE lncRNAs were listed in the relevant tables (Tables IV, V, SII, SVII and **SVIII**)  Supporting Data
Genes (10): AKR1C1, AUNIP, CCL2, CST7, DUSP10, GINS1, IL22RA2, ITGAD, ITSN1, STIL

Column: Supplementary_Data7.xls-cancer_vs_inflammation-Unnamed_14
Caption: genes of DE lncRNAs were listed in the relevant tables (Tables IV, V, SII, **SVII**)  Supporting Data
Genes (80): ACAD10, ACSBG1, ADAM2, AKR1C1, ALOX15B, AOC2, ASCL4, AUNIP, BLK, BRCA1, BTN1A1, C14orf132, CCDC68, CCL2, CD19, CDC45, CEACAM7, CERS6, CHDH, CHRNB4, CST7, DUSP10, EBF1, ECT2, EGFL6, ENPP6, FAM167A, FOXQ1, GHR, GINS1, GJB5, GLI2, GRIN2A, H1-5, IFNG, IL22RA2, ITGAD, ITSN1, KLRC3, KLRK1, KREMEN2, LGR5, MECOM, MEF2C, MYO1B, NDRG2, NOX5, NR2F1, NTF3, OSBPL6, PAPSS2, PCDH10, PDE9A, PLA2R1, PLD4, RAB27B, RBP5, RNASE2, RNASE7, RPS4Y2, SACK1B, SHISA8, SNCA, SORD, SPESP1, SRGAP3, SSTR2, STAT1, STIL, TF, TNFRSF10D, TNFRSF13C, TNFSF10, TNR, TPM4, TVP23B, USP18, VPREB3, WNT9A, XG

Column: Supplementary_Data9.xls-raw_data-Unnamed_3
Caption: mRNA and circRNA microarray datasets, the original results of the overlap analysis were exported (**Table SIX**)  Supporting Data
Genes (49): ADAMTSL1, ADD2, ALPL, ANXA4, BTG3, CCDC178, CD79A, CENPF, DCHS1, DLX5, DMKN, E2F5, F5, FOXQ1, FRAS1, FRK, FXYD7, GADD45A, GALNT18, GATA6, IRX3, ITGB8, JAKMIP1, KDF1, KLF2, KLHL14, MPPED2, MPZL1, MSI1, NFE2L3, NR2F1, NTF3, PARP9, PCDH10, PFKFB2, PKP1, PPP1R12C, RAPGEF5, RCN2, RIMS1, ROBO1, SAMD9, SCD5, SH3GL2, SNCA, SPRY2, TBCE, TBX3, WDR47

Column: Supplementary_Data6.xls-up_cancer_vs_inflammation-Unnamed_13
Caption: 13 downregulated were significantly DE between the NPC and CNP samples (Tables III and **SVI**)  Supporting Data
Genes (17): AIG1, ARID1B, CAPNS1, CASTOR2, CRIM1, CTPS1, DHX33, FLI1, FOXO1, GAK, NOMO3, PCNX2, PRRX1, RAB11FIP1, SAP130, UBE2D2, ZMYM4

Column: Supplementary_Data6.xls-down_cancer_vs_inflammation-Unnamed_13
Caption: 13 downregulated were significantly DE between the NPC and CNP samples (Tables III and **SVI**)  Supporting Data
Genes (11): ADK, FAM114A2, MTR, NEURL4, NPLOC4, PGAP3, PIK3CD, PTDSS1, SMAD7, SNX11, WTIP
